Gene lists read by software from the paper's tables and supplementary files (Rummagene). Names were converted to human gene symbols, whatever the organism studied; row order is not kept.

Genes (17): BRINP3, CAMK2N1, CCK, CIRBP, CNTNAP2, CSMD3, GALNTL6, GPM6A, HSPB1, NRXN1, PEBP1, PRNP, RFX3, RPS15, SLC17A7, TMSB4X, TUBB4A
Column: Table_5.XLSX-L2_3_gene_set-TOP_five_genes
Caption: gene sets identified in cell types of AST-PP, IN-PV, L2/3, L4, and L5/6-CC, respectively (**Supplementary File 5**)  The identified ASD-associated cell type-specific gene sets along with their top five important genes and predictive performances. For these gene sets, the frequency and averaged importance of each gene included in the gene sets are listed  Click here for additional data file

Genes (23): BRINP3, CAMK2N1, CCK, CFL1, CIRBP, CKB, CNTNAP2, CSMD3, ENC1, GPM6A, HSPA1A, HSPB1, MGAT4C, NLGN1, NRXN1, PEBP1, PRNP, RPL8, RPS15, SLC17A7, SNRNP70, TMSB4X, TUBB4A
Column: Table_5.XLSX-L2_3_gene_set-Unnamed_3

Genes (27): ALDOA, BRINP3, CELF2, CFL1, CHN1, CIRBP, CNTNAP2, CSMD3, ENC1, GABRB1, GPM6A, HSPA8, HSPB1, JUND, KAZN, MGAT4C, NRXN1, PEBP1, PRNP, ROBO2, RPS15, SLC17A7, SNRNP70, SORBS1, STMN1, TMSB4X, TUBB4A
Column: Table_5.XLSX-L2_3_gene_set-Unnamed_4

Genes (38): BRINP3, CACNA2D1, CALD1, CELF2, CFL1, CIRBP, CKB, CNTN4, CSMD3, CXXC5, ENC1, GABRB1, GPM6A, HS6ST3, HSPA1A, HSPA8, HSPB1, JUND, KAZN, KHDRBS3, LDLRAD4, MMP16, NECAB1, NFIB, NLGN1, NPTXR, NRG3, NRXN1, PRNP, RFX3, RPL8, RPS15, RPS27A, SLC17A7, SNRNP70, STMN1, TMSB4X, TUBB4A
Column: Table_5.XLSX-L2_3_gene_set-Unnamed_5

Genes (44): ALDOA, CFL1, CNTN4, CSMD1, CSMD3, EDIL3, ELMO1, ENC1, EPHA6, GABARAPL2, GNAS, GPM6A, GRM7, HSPB1, JUND, KAZN, KCND2, KHDRBS3, KIRREL3, LDLRAD4, NLGN1, NPTXR, NRG3, NRGN, NRXN1, PCDH7, PEBP1, PRNP, RFX3, ROBO2, RPL13, RPL37A, RPL8, RPS15, RPS27A, SNRNP70, STMN1, TMSB10, TMSB4X, TRPS1, TSC2, TUBB2A, TUBB4A, UBB
Column: Table_5.XLSX-L2_3_gene_set-Unnamed_6

Genes (6): ASTN2, CCK, DCC, NCAM2, RPL31, SLC17A7
Column: Table_5.XLSX-L4_gene_set-TOP_five_genes

Genes (10): CCK, DCC, GPM6A, HSPA1A, NRGN, PRNP, RPL31, RPL37A, RPS15, SLC17A7
Column: Table_5.XLSX-L4_gene_set-Unnamed_3

Genes (10): CAMK2N1, CCK, DCC, KAZN, LDLRAD4, NLGN4Y, PDE4B, PRNP, RPL37A, RPS24
Column: Table_5.XLSX-L4_gene_set-Unnamed_4

Genes (11): CLSTN2, DCC, GPM6A, HSPA1A, HSPA8, KAZN, KIRREL3, PDE4B, PRKCA, RPL38, RPS15
Column: Table_5.XLSX-L4_gene_set-Unnamed_5

Genes (10): CACNB2, FOXP2, GPM6A, KCND2, PREX1, PRNP, PTPRG, RPL31, RPL38, SPARCL1
Column: Table_5.XLSX-L4_gene_set-Unnamed_6

Genes (13): ARPP19, CAMK2N1, CCK, ENC1, HSPA8, HSPB1, JUND, NRXN1, PRNP, SLC17A7, SPARCL1, TMSB4X, TUBB4A
Column: Table_5.XLSX-L5_6-CC_gene_set-TOP_five_genes

Genes (31): ACTB, ASTN2, CAMK2N1, CCK, ENC1, GNAO1, HSPA8, HSPB1, JUND, KHDRBS3, NPTXR, NRGN, NRXN1, PCDH17, PEBP1, PRNP, PSME4, RPS27A, SLC17A7, SORBS1, SPARCL1, SRP14, STMN1, SYT1, TMSB4X, TPPP, TSPAN7, TUBB2A, TUBB4A, UBB, ZEB2
Column: Table_5.XLSX-L5_6-CC_gene_set-Unnamed_3

Genes (37): ARPP19, CAMK2N1, CCK, CIRBP, CSMD3, DPYD, ENC1, GABARAPL2, GALNTL6, GNAO1, HSPA8, HSPB1, JUND, KIRREL3, MARCKS, NRGN, NRXN1, PCDH9, PEBP1, PRNP, PSME4, ROBO1, RPL10, RPS27A, SLC17A7, SORBS1, SPARCL1, SRP14, STMN1, TMSB4X, TPPP, TUBA1B, TUBB4A, UBB, YWHAE, ZEB2, ZFAND5
Column: Table_5.XLSX-L5_6-CC_gene_set-Unnamed_4

Genes (52): ACTB, ASIC2, ATP1B1, BRINP3, BSG, CDH12, CIRBP, CRYAB, CTNNA3, CXXC5, DSCAML1, ENC1, GABARAPL2, GNAO1, GRID2, HNRNPA3, HSPA8, HSPB1, JUND, KAZN, KHDRBS3, KIRREL3, LSAMP, MAPK8IP1, MARCKS, MBNL1, NCAM2, NELL1, NRGN, NRXN1, PCDH17, PLP1, PRKD1, PRNP, PSME4, PTPRK, ROBO2, RPS27A, RPS6, SAT1, SLC39A11, SORBS1, SPARCL1, STMN1, SYT1, TMSB10, TMSB4X, TPPP, TUBB4A, UBB, ZEB2, ZFAND5
Column: Table_5.XLSX-L5_6-CC_gene_set-Unnamed_5

Genes (52): ACTB, APLP1, ARPP19, ASIC2, ATP1B1, BSG, CELF2, CFL1, CIRBP, CXXC5, EIF1, ENC1, FOS, FTL, GABARAPL2, GNAO1, HMGN3, HNRNPK, HSP90AA1, HSPA8, HSPB1, ITM2C, KIRREL3, LDLRAD4, MARCKS, MMP16, NRGN, NRXN1, NTM, PCP4, PEBP1, PRKD1, PSME4, PTPRK, RBFOX1, ROBO1, RPL10, RPL31, RPL32, RPL37A, RPS27A, SLC39A11, SORBS1, SPOCK1, SRP14, STMN1, TMSB10, TPPP, TUBA1B, TUBB4A, UBB, ZEB2
Column: Table_5.XLSX-L5_6-CC_gene_set-Unnamed_6

Genes (1925): A2M, AAAS, ABCA1, ABCB4, ABCC4, ABCC9, ABCD4, ABI1, ABL1, ABTB3, ACAN, ACAP3, ACER3, ACTB, ACTG1, ACTN4, ACVR1, ACVR1C, ACVRL1, ACY1, ADA, ADAM10, ADAM15, ADAMTS1, ADAMTS12, ADAMTS14, ADAMTS17, ADAMTS18, ADAMTS4, ADAMTS5, ADAMTS6, ADAMTS7, ADAMTS9, ADAMTSL2, ADAMTSL3, ADAMTSL4, ADAMTSL5, ADAP2, ADCY7, ADCY8, ADCYAP1R1, ADM, ADM2, ADNP, ADORA1, ADORA2B, ADORA3, ADPRH, ADRA1A, ADRA2B, ADRB2, ADRM1, AFAP1L2, AGAP1, AGER, AGFG2, AGRP, AGT, AGTR1, AGTRAP, AIF1, AIM2, AIMP1, AIP, AKAP13, AKAP3, AKR1C3, AKT1, AKT2, ALCAM, ALDH1A1, ALG1, ALG2, ALK, ALOX12, ALOX5AP, AMELX, ANGPT1, ANGPTL2, ANKRA2, ANKS1A, ANP32B, ANTXR1, ANXA1, ANXA2, ANXA5, AP1B1, AP1S2, AP3B1, APAF1, APBB1IP, APC, APC2, APH1A, APH1B, APLN, APLNR, APLP1, APOA2, APOC1, APOD, APOE, APPL2, AQP1, AR, ARAF, ARAP1, ARAP2, ARFGAP1, ARFGAP2, ARFGAP3, ARHGAP1, ARHGAP12, ARHGAP15, ARHGAP17, ARHGAP19, ARHGAP21, ARHGAP22, ARHGAP23, ARHGAP24, ARHGAP25, ARHGAP27, ARHGAP29, ARHGAP30, ARHGAP31, ARHGAP35, ARHGAP36, ARHGAP4, ARHGAP42, ARHGAP5, ARHGAP6, ARHGAP9, ARHGDIB, ARHGEF1, ARHGEF10, ARHGEF10L, ARHGEF15, ARHGEF16, ARHGEF19, ARHGEF5, ARHGEF6, ARID1A, ARID2, ARID5A, ARPC1B, ARPC4, ARPP19, ARRB1, ARRDC3, ARRDC4, ARSB, ARX, ASAP2, ASAP3, ASCL1, ASPH, ASXL1, ATF3, ATG13, ATM, ATOH8, ATP1B1, ATP1B2, ATP2B4, ATP6AP1, ATP6V0E1, ATP6V1B1, ATP6V1G2, ATP7A, ATRAID, AURKB, AVPI1, AVPR2, AXL, AZGP1, B2M, B4GALT1, BAG6, BAMBI, BAZ2A, BCAN, BCAR1, BCHE, BCL11B, BCL2L11, BCL6, BCL6B, BCL9L, BGN, BHLHE40, BIN2, BIRC2, BIRC7, BLNK, BMI1, BMP1, BMP15, BMP2, BMP4, BMP5, BMP6, BMP7, BMP8B, BMPR1A, BMPR1B, BNIP2, BOK, BORA, BRCA1, BRCA2, BRD7, BSG, BST1, BST2, BTD, BTG1, BTG2, BTG3, BTK, BTN2A2, BTN3A1, BTN3A2, BTN3A3, BUD31, C18orf54, C1GALT1, C1GALT1C1, C1QL1, C1QL4, C1orf56, C3, C3AR1, C5, CACNG4, CADM1, CADM4, CALCA, CALCB, CALCR, CALCRL, CALR, CAMK2D, CAMK2G, CAMK2N1, CANX, CAPN2, CARD11, CARD14, CARD8, CARTPT, CASK, CASP1, CASP10, CASP12, CASP3, CASP4, CASP5, CASP9, CASS4, CAST, CAV1, CBLB, CBX8, CCDC88B, CCK, CCL16, CCL18, CCL19, CCL2, CCL20, CCL22, CCL3, CCL4, CCL8, CCND1, CCND3, CCNY, CCR2, CCR5, CCR7, CCRL2, CCS, CD109, CD14, CD163, CD164, CD19, CD1D, CD2, CD22, CD226, CD248, CD274, CD28, CD300A, CD33, CD38, CD4, CD40, CD40LG, CD46, CD55, CD58, CD63, CD7, CD72, CD74, CD81, CD86, CD9, CDC14B, CDC20, CDC42EP2, CDC73, CDCA7L, CDH1, CDH13, CDH26, CDH5, CDK1, CDK2, CDK4, CDK6, CDK9, CDKN1A, CDKN1B, CDKN1C, CDKN2A, CDKN2B, CDKN2C, CDNF, CEBPA, CEBPD, CEMIP, CENPE, CEP131, CERS2, CFL1, CFLAR, CFTR, CGN, CGRRF1, CHI3L1, CHMP2A, CHMP4C, CHMP6, CHN1, CHN2, CHP2, CHRDL1, CHRNA10, CHST11, CHST14, CHST3, CHST6, CHSY1, CHTF8, CHTOP, CIB1, CIDEB, CILP, CIMAP3, CKS1B, CKS2, CLCF1, CLDN1, CLDN3, CLDN5, CLDN7, CLEC7A, CLMN, CLU, CMTM3, CMTM5, CMTM7, CMTM8, CNBP, CNN1, CNOT1, CNOT8, CNPY3, CNTF, CNTFR, CNTRL, COL16A1, COL18A1, COL1A1, COL1A2, COL3A1, COL4A1, COL4A3, COL4A4, COL4A5, CORO1C, CP, CPB2, CPE, CR1, CRADD, CRB2, CREB3L1, CRH, CRIM1, CSF1, CSF1R, CSF2RA, CSF2RB, CSF3, CSK, CSNK1A1, CSPG4, CSPG5, CSRNP1, CTBP2, CTF1, CTHRC1, CTLA4, CTNNA1, CTNNB1, CTNNBIP1, CTSD, CTSH, CTSZ, CUBN, CUX1, CX3CR1, CXCL1, CXCL10, CXCL11, CXCL12, CXCL14, CXCL16, CXCL2, CXCL3, CXCL5, CXCL6, CXCL8, CXCR4, CYBA, CYFIP1, CYP1B1, CYP21A2, CYP7B1, CYSLTR1, CYTL1, DAB1, DACH1, DACT2, DAG1, DAP, DAZAP2, DCN, DCP1B, DCUN1D1, DDIT4, DDR1, DDR2, DDT, DDX11, DDX3X, DDX5, DEFB104A, DERL2, DERL3, DGKD, DHCR7, DHH, DHX9, DIAPH2, DICER1, DISC1, DKC1, DLC1, DLG1, DLL1, DLL3, DLL4, DLX1, DMP1, DMRTA2, DNAJB1, DNAJB11, DNAJB2, DNAJB6, DNAJC3, DNER, DNM2, DNM3, DOCK1, DOCK10, DOCK11, DOCK2, DOCK4, DOCK5, DOCK7, DOCK8, DOCK9, DOK1, DOK5, DOK7, DOLK, DOT1L, DPEP2, DPEP3, DPM3, DRD4, DSCAM, DTX1, DTX3L, DUSP1, DUSP10, DUSP15, DUSP16, DUSP22, DUSP5, DUSP7, DUX4, DVL1, DYNC1LI2, DYSF, E2F1, EAF2, EBI3, ECM2, EDA, EDIL3, EDN1, EDN3, EDNRA, EDNRB, EEF1E1, EEF2, EFEMP1, EFNA1, EFNB1, EGFR, EGLN3, EGR1, EIF4EBP1, EIF4EBP2, EIF5A2, ELMO1, ELMO2, ELMOD2, ELMOD3, ELN, EMC10, EMD, EMILIN1, EML2, EMP2, ENDOU, ENG, ENHO, ENO1, ENPP1, ENPP3, ENTPD1, EPGN, EPHA2, EPHA6, EPHB1, EPHB4, EPM2A, EPN2, EPO, EPS15, EPS8L1, ERAP1, ERBB2, ERBB3, ERBB4, ERCC2, ERLIN2, ERMAP, ERRFI1, ESM1, ESRP2, ETAA1, ETS1, ETV2, ETV5, ETV6, EVI5L, EYA1, EZH2, F3, FA2H, FABP4, FABP7, FADD, FAM20C, FANCL, FAS, FASLG, FAT4, FAU, FBLN1, FBN2, FBXO5, FCGR1A, FCGR2A, FCGR2B, FCGR3A, FCRL3, FCRL6, FERMT1, FERMT2, FERMT3, FES, FEZF1, FFAR3, FGD2, FGF1, FGF12, FGF13, FGF14, FGF2, FGF20, FGF3, FGFBP3, FGFR1, FGFR2, FGFR3, FGFR4, FGFRL1, FGR, FIZ1, FKBP4, FLNA, FLT1, FLT4, FMO3, FMOD, FN1, FNTA, FOLR1, FOLR2, FOS, FOSL1, FOXC1, FOXC2, FOXD1, FOXF1, FOXH1, FOXJ1, FOXL2, FOXO1, FOXO3, FOXO4, FOXP2, FPR1, FRK, FRMD5, FRS2, FRZB, FSTL1, FSTL3, FUS, FUT8, FUZ, FYN, FZD1, FZD10, FZD5, FZD6, FZD7, FZD8, FZD9, G6PC3, GAA, GAB1, GAB2, GABARAPL2, GABRB1, GABRG1, GADD45A, GADD45B, GALK1, GALNT3, GATA1, GATA2, GBE1, GCLC, GCNT2, GDF11, GDF6, GDF9, GDI2, GDNF, GFRA1, GGT5, GHR, GIGYF1, GIPC1, GIPR, GJA1, GJB6, GJC2, GKAP1, GLA, GLI1, GLI2, GLI3, GLUL, GM2A, GMFG, GMIP, GNA11, GNA12, GNA13, GNA14, GNA15, GNAI1, GNAI2, GNAO1, GNAS, GNAT1, GNB4, GNG10, GNG11, GNG12, GNG7, GNG8, GNRH1, GORASP1, GPBAR1, GPC2, GPC4, GPC5, GPC6, GPER1, GPIHBP1, GPNMB, GPR17, GPR183, GPR20, GPR37L1, GPR39, GPR65, GPR84, GPRC5A, GPRC5B, GPRC5C, GPS2, GREM1, GRHL3, GRIP1, GRN, GRTP1, GSN, GSTM2, GSTP1, GTF2E1, GTF2F2, GUCA1B, GYG1, HAMP, HAP1, HAS2, HAVCR2, HBEGF, HCK, HCLS1, HCRT, HCST, HDAC1, HDAC11, HDAC6, HDAC7, HDAC9, HEPH, HES1, HES5, HEXA, HEY1, HEY2, HEYL, HFE, HGF, HGS, HHEX, HHIP, HIF1A, HIP1, HIP1R, HIPK2, HLX, HMBOX1, HMGB2, HMGN1, HMGN3, HMGN5, HMOX1, HNRNPA2B1, HNRNPD, HNRNPF, HNRNPH1, HNRNPK, HNRNPM, HNRNPU, HOMER3, HP1BP3, HPGDS, HPN, HPSE2, HSF1, HSP90AA1, HSP90B1, HSPA1A, HSPA1B, HSPA2, HSPA5, HSPA8, HSPB1, HSPG2, HTR2B, HTRA1, HTRA3, HYAL2, ICAM1, ICAM2, ICAM3, ICOS, ICOSLG, ID1, ID2, ID4, IDUA, IFI16, IFI6, IFIT3, IFNA13, IFNA2, IFNA6, IFNG, IFT74, IGF1, IGF2, IGF2R, IGFBP4, IGFBP5, IGFBP7, IGFL3, IGSF1, IGSF11, IKBKB, IKBKG, IL10, IL11RA, IL12A, IL12B, IL13, IL17C, IL17D, IL17RA, IL17RC, IL18, IL18BP, IL1A, IL1B, IL1R1, IL1RAP, IL1RAPL1, IL23A, IL25, IL32, IL33, IL4R, IL6, IL6R, IL6ST, IL7R, ILK, INHBB, INPP5D, INPP5K, INPPL1, INSR, INTU, IQGAP1, IRAK1, IRAK2, IRF1, IRF6, IRS2, ISG15, ITCH, ITGA1, ITGA2, ITGA4, ITGA5, ITGA6, ITGA8, ITGAM, ITGAV, ITGAX, ITGB1, ITGB1BP2, ITGB2, ITGB4, ITGB5, ITGB7, ITGB8, ITPR2, JAG1, JAK1, JAM3, JARID2, JUN, JUND, JUP, KANK1, KANK2, KAT2A, KAT2B, KAT5, KCNA5, KCNK2, KDM3A, KDR, KIDINS220, KIF20B, KIT, KLF13, KLF4, KRT17, KSR1, LAG3, LAMA1, LAMA2, LAMA3, LAMA4, LAMA5, LAMB2, LANCL1, LCP1, LCP2, LDLRAD4, LDLRAP1, LEF1, LEMD2, LEPROT, LFNG, LGALS3, LGALS9, LGI1, LGR5, LGR6, LHB, LHX2, LIF, LIFR, LILRA5, LILRB1, LIMS1, LIMS2, LLGL1, LLGL2, LMF1, LMNA, LMO1, LOX, LPAR1, LPAR2, LPAR3, LPL, LRIG2, LRP1, LRP2, LRP5, LRP6, LRRC32, LRRK2, LST1, LTA, LTB, LTBP1, LTBP3, LTC4S, LUM, LY96, LYN, LYPD1, LZTS2, MAB21L1, MAD1L1, MAF1, MAFG, MAG, MAML2, MAML3, MAMLD1, MAN1B1, MANF, MAP2K3, MAP2K6, MAP3K1, MAP3K11, MAP3K14, MAP3K5, MAP3K6, MAP3K8, MAP4K1, MAP4K4, MAP4K5, MAP7, MAPK12, MAPK8IP1, MAPKAPK2, MAPKAPK3, MARCKSL1, MARCO, MBP, MCC, MDFIC, MDK, MDM2, MDM4, MED12, MED14, MED16, MEF2C, MEGF10, MEIS1, MEIS2, MERTK, MET, METRNL, MFGE8, MGST2, MICA, MID1IP1, MINK1, MITF, MKS1, MMD2, MMP14, MMP15, MMP16, MMP2, MMRN2, MNDA, MOG, MORC3, MPDU1, MPZL1, MRAP, MRC1, MS4A1, MSN, MST1, MST1R, MSX1, MSX2, MT3, MTCL2, MTSS1, MUSK, MVB12A, MVB12B, MVP, MXD4, MXI1, MYC, MYD88, MYL3, MYO10, MYO16, MYO18A, MYO1C, MYO1E, MYO9B, MYOF, MYOG, MZB1, NACC2, NAMPT, NANOG, NANOGP8, NAPEPLD, NCAN, NCCRP1, NCF1, NCF2, NCF4, NCK1, NCKAP1L, NCOA2, NCOA3, NCOA5, NCOA6, NCOA7, NCOR2, NCSTN, NDP, NDRG1, NDRG2, NDST1, NEDD4, NEDD9, NEK7, NELFB, NELFE, NELL1, NENF, NEO1, NES, NET1, NFATC2, NFATC4, NFIB, NFKB1, NFKB2, NFKBIA, NGF, NGFR, NHERF1, NHERF2, NLGN1, NLGN2, NLGN3, NLGN4X, NLGN4Y, NLRP3, NMB, NMU, NMUR1, NMUR2, NOD1, NOD2, NOG, NOS1, NOS3, NOTCH1, NOTCH2, NOTCH3, NOTCH4, NOX4, NPNT, NPR1, NPR3, NPY, NR0B1, NR1D1, NR1H2, NR2E1, NR2F2, NR4A1, NR4A2, NR4A3, NRARP, NRG1, NRG3, NRIP1, NRP1, NRP2, NRXN1, NRXN3, NT5E, NTF3, NTF4, NTN1, NUDT16, NUMA1, NUP107, NUP160, NUP188, NUP210, NUP214, NUP37, NUP43, NUPR1, NXPH1, NXPH2, NXPH3, ONECUT1, OPHN1, OPLAH, ORAI1, OS9, OSGIN1, OSGIN2, OSM, OSMR, OSR2, OXT, P2RX4, P2RX7, P2RY1, P2RY11, P2RY12, P2RY6, PABPN1, PADI2, PAK2, PAK4, PARD3, PARP10, PARP6, PAWR, PAX6, PAXBP1, PBLD, PBRM1, PCNA, PCOLCE, PCOLCE2, PCSK6, PDCD1LG2, PDE1A, PDGFA, PDGFC, PDGFD, PDGFRA, PDGFRB, PDPN, PEBP1, PEG10, PELI1, PENK, PERP, PEX2, PFN1, PGF, PGGT1B, PGM1, PGR, PHACTR4, PHIP, PICALM, PID1, PIDD1, PIK3AP1, PIK3C2A, PIK3CD, PIK3CG, PIK3R5, PIK3R6, PILRA, PIM1, PKD2, PKN1, PKP4, PLA2G4A, PLA2G5, PLAC8, PLAT, PLAU, PLAUR, PLCB2, PLCD1, PLCD3, PLCE1, PLCG1, PLCG2, PLCL1, PLEK, PLIN5, PLK1, PLSCR1, PLSCR4, PLXNB1, PLXNB3, PML, PMP22, PNOC, PNP, PODN, POLR2F, POLR2G, POLR2I, POLR2J, POLR2L, POMT2, POU1F1, POU3F2, PPARD, PPARGC1A, PPIA, PPM1D, PPP1CC, PPP1R15A, PPP1R15B, PPP1R16B, PPP1R1B, PPP1R3C, PPP1R3G, PPP2R1B, PPP2R3C, PPP2R5A, PRAME, PRDM1, PRDM16, PRDX1, PRELP, PREX1, PREX2, PRKCA, PRKCH, PRKCQ, PRKD1, PRKG1, PRKX, PRMT1, PRMT2, PRNP, PROK1, PROX1, PRPF6, PRR5, PRRC1, PRRX1, PSAP, PSEN1, PSMA1, PSMA2, PSMB10, PSMB8, PSMB9, PSMD10, PSME1, PSME2, PSME4, PSRC1, PSTPIP1, PTAFR, PTBP1, PTBP2, PTCH1, PTGDR, PTGDR2, PTGER1, PTGER4, PTGES3, PTGS1, PTH, PTH1R, PTHLH, PTK6, PTN, PTPN14, PTPN6, PTPRC, PTPRD, PTPRE, PTPRF, PTPRG, PTPRJ, PTPRK, PTPRM, PTPRT, PTPRZ1, PXDN, PXN, PYCARD, QKI, RAB5A, RAB8B, RABEP2, RAC2, RACGAP1, RAET1G, RAF1, RALGAPA2, RAMP1, RAMP2, RANBP3, RANBP3L, RAP1A, RAP1B, RAPGEF1, RAPGEF3, RARG, RARRES2, RASA3, RASA4B, RASAL3, RASGRP3, RASSF10, RASSF2, RBBP9, RBM10, RBP1, RBPJ, RBPMS, RBPMS2, RCC2, RCN3, RDH5, RELA, RELN, RER1, RERG, REST, RFC1, RGCC, RGL3, RGMA, RGN, RGS1, RGS10, RGS12, RGS16, RGS18, RGS20, RGS3, RGS5, RGS6, RGS9, RHBDF1, RHBDF2, RHOA, RHOC, RHOG, RHOQ, RICTOR, RIMBP3C, RIN2, RINL, RIPK2, RLBP1, RLN2, RNASEH2B, RNF213, RNF43, RNF5, ROBO1, ROGDI, RP2, RPE65, RPL10, RPL11, RPL12, RPL13, RPL13A, RPL18, RPL19, RPL21, RPL22L1, RPL23, RPL23A, RPL24, RPL27, RPL27A, RPL28, RPL29, RPL30, RPL31, RPL32, RPL35, RPL36, RPL36AL, RPL37, RPL37A, RPL38, RPL41, RPL8, RPLP0, RPLP1, RPLP2, RPS11, RPS12, RPS13, RPS15, RPS16, RPS17, RPS18, RPS19, RPS2, RPS20, RPS23, RPS24, RPS25, RPS27A, RPS27L, RPS28, RPS29, RPS3, RPS4X, RPS4Y1, RPS4Y2, RPS5, RPS6, RPS6KA2, RPS6KA5, RPS6KB2, RPS8, RPS9, RPSA, RREB1, RTP4, RTP5, RUNX2, RUNX3, RXRA, S100A1, S100A10, S100A11, S100A13, S100A14, S100A4, S100A6, S100A8, S100A9, S100B, S100P, S1PR1, S1PR3, S1PR4, SAPCD2, SASH1, SASH3, SAT1, SAV1, SCARB1, SCG2, SCIN, SCRIB, SCT, SDC2, SDC3, SDC4, SDCBP, SEC14L1, SEL1L, SELE, SELPLG, SEMA3B, SEMA3C, SEMA3E, SEMA3F, SEMA3G, SEMA4C, SEMA4D, SEMA5A, SEMA6A, SEMA6D, SEMA7A, SENP1, SERINC5, SERPINE1, SERPINE2, SERTAD1, SETX, SF1, SFN, SFPQ, SFRP1, SFRP2, SFRP4, SFTPC, SGK1, SGK2, SGK3, SGSH, SH2B2, SH2B3, SH2D2A, SH2D6, SH3BP4, SH3GL3, SH3PXD2B, SH3RF1, SH3TC2, SHC2, SHC4, SHISA2, SHISA6, SHKBP1, SHOX2, SIPA1, SIPA1L2, SIPA1L3, SIRT1, SIRT2, SIX1, SIX3, SIX5, SLA, SLAMF1, SLC11A1, SLC11A2, SLC17A8, SLC1A3, SLC20A2, SLC22A5, SLC26A2, SLC27A1, SLC29A3, SLC2A1, SLC2A10, SLC2A8, SLC2A9, SLC30A10, SLC35D1, SLC39A1, SLC3A2, SLC40A1, SLC4A4, SLC7A11, SLC7A7, SLC9A9, SLCO1B1, SLIT2, SLK, SMAD2, SMAD4, SMAD5, SMAD6, SMAD7, SMAD9, SMARCC1, SMIM22, SMO, SMOC2, SMURF1, SMURF2, SNW1, SNX1, SNX18, SNX5, SNX6, SOCS1, SOCS3, SORBS1, SORL1, SORT1, SOX10, SOX11, SOX17, SOX4, SOX8, SOX9, SP1, SPAG9, SPARC, SPG21, SPHK1, SPINT2, SPON1, SPP1, SPRED1, SPRY1, SPRY2, SPRY4, SPX, SQLE, SQSTM1, SRCIN1, SREBF1, SRGAP1, SRGAP2, SRI, SRPX, SRPX2, SRSF6, SS18, SST, ST18, ST8SIA1, STAMBP, STARD13, STARD8, STAT1, STAT2, STAT3, STAT5A, STAT5B, STC2, STK10, STK11, STK26, STK3, STMN1, STOX1, STRADA, STRN, STX4, STXBP4, SULF1, SULF2, SUPT4H1, SUPT5H, SV2C, SYAP1, SYDE1, SYK, SYNDIG1, SYT1, SYTL4, SYVN1, TAB1, TAB2, TAC1, TAC3, TACC1, TACSTD2, TADA3, TAF1L, TAF3, TAGAP, TAL1, TALDO1, TANK, TAOK2, TAOK3, TAP1, TAPBP, TAX1BP3, TBC1D10A, TBC1D10B, TBC1D10C, TBC1D12, TBC1D13, TBC1D14, TBC1D16, TBC1D17, TBC1D2, TBC1D22A, TBC1D2B, TBC1D4, TBL1X, TBX19, TBX2, TBX3, TBX5, TBXAS1, TCEA1, TCF7, TCF7L2, TCFL5, TCL1A, TCN2, TEK, TELO2, TENM1, TES, TET1, TF, TFAP2A, TFRC, TGFA, TGFB1, TGFB1I1, TGFB2, TGFB3, TGFBI, TGFBR1, TGFBR2, TGFBR3, TGM1, TGM2, THBS1, THBS2, THBS4, THNSL2, THSD1, THSD4, THSD7A, THSD7B, TIAL1, TIAM1, TIE1, TIMP1, TIMP2, TINF2, TIPARP, TIPIN, TLN1, TLR1, TLR10, TLR2, TLR3, TLR4, TLR5, TMBIM1, TMC8, TMED1, TMEM100, TMEM115, TMEM119, TMEM204, TMIGD2, TMSB4X, TNC, TNF, TNFAIP3, TNFRSF10A, TNFRSF10B, TNFRSF11B, TNFRSF13C, TNFRSF1B, TNFSF10, TNFSF14, TNFSF15, TNFSF4, TNFSF8, TNIK, TNK2, TNS2, TNS3, TNXB, TOB1, TOB2, TOR1AIP1, TP53, TP53INP1, TPD52L1, TPR, TRADD, TRAF1, TRAF3IP2, TRAF4, TRAF7, TRAK1, TRH, TRIB1, TRIM24, TRIM27, TRIM28, TRIM68, TRIP6, TSC2, TSLP, TSPAN32, TSPAN4, TTK, TTR, TUBA1A, TUBA1B, TUBA1C, TUBB2A, TUBB2B, TUBB4A, TUBB6, TUBB8, TULP3, TXLNA, TXNIP, TYMP, TYROBP, UBA52, UBAP1, UBASH3B, UBB, UBC, UBE2A, UBE2C, UBXN2A, UCN, UCN3, UFL1, ULBP3, UNC93B1, USP6NL, UTP20, UTRN, VAMP1, VANGL2, VASH1, VASN, VAV1, VAV2, VAV3, VCAM1, VCAN, VEGFA, VEGFB, VEGFC, VGF, VIM, VIP, VIPR2, VPS25, VPS28, VSIG4, VWC2, VWC2L, VWF, WAS, WASF2, WASF3, WBP2, WDR13, WDR6, WFDC1, WFIKKN1, WFIKKN2, WIF1, WIPF1, WIPI1, WLS, WNT2B, WNT5A, WNT5B, WNT7B, WRAP53, WWTR1, XBP1, XCL1, XRCC4, YAP1, YES1, YWHAE, ZAP70, ZBTB17, ZBTB7B, ZBTB7C, ZC3HAV1, ZEB1, ZEB2, ZFAND5, ZFP36, ZFP36L1, ZFPM2, ZFYVE16, ZMIZ1, ZNF366, ZNF423, ZNF451, ZNF503, ZNF580, ZNF703, ZNRF3
Column: Table_5.XLSX-AST-PP_count_score-Symbol

Genes (409): AATF, ABTB2, ACAN, ADAM15, ADAMTS17, ADAMTS18, ADAP2, ADARB2, ADCY8, ADRA1A, ALX3, AMELX, AMER2, ANKRD18A, AQP5, ARL5C, ASCL1, ASCL4, ASIC1, ASTN2, ATF3, ATOH8, BCAN, BHLHE41, BMP6, BRINP3, BTG2, C1QL1, CA10, CADM4, CALCA, CALCR, CAMK2N1, CBX4, CBX8, CCDC50, CD34, CD38, CDC50B, CDH23, CDH4, CDKN2C, CEMIP, CH25H, CHAD, CHN2, CHODL, CHRDL1, CLCN5, CLEC14A, CLIP4, CLSTN2, CNTFR, CNTN2, CNTNAP5, COL25A1, COL27A1, COL4A5, COL8A1, COL9A2, COLEC12, COLGALT2, COXFA4L2, CPM, CRH, CRIP1, CSF1, CSMD1, CSMD3, CXCL14, CXCL16, CYP2J2, DACH1, DCC, DCHS2, DCLK2, DGKG, DHH, DLL4, DLX1, DMRT2, DNAJC22, DNER, DPF3, DPP6, DPYSL5, DRD4, DSCAML1, DUOX1, DUOX2, DUOXA1, DUSP15, EBF1, ECEL1, EFNA1, ELOVL2, EN2, ENTPD2, EOMES, EPAS1, EPB41L4A, EPHB1, ERBB4, ESAM, ESX1, ETV7, EVA1C, EYA4, FAM167A, FAM78A, FAM89A, FBN2, FEV, FEZ1, FGF20, FGF3, FLI1, FOXC1, FOXD2, FOXF1, FOXF2, FOXJ1, FOXL1, FOXL2, FOXQ1, FRAT1, FRMPD1, FUT9, FZD1, FZD10, FZD2, GAB3, GABRA2, GAD2, GATA2, GCC1, GDF6, GDNF, GHR, GIMAP5, GJB2, GKAP1, GLIPR2, GNA14, GNAO1, GPC5, GPM6B, GPR62, GRHL3, GRID1, GRIK1, GRIK3, GRIN2D, GRIN3A, GRM7, GSN, GSX1, HBA1, HBA2, HES5, HES7, HEY1, HEYL, HHEX, HHIP, HIC1, HLX, HOXB2, HOXB3, HOXC4, HOXD1, HPSE2, HR, HS3ST3B1, HS3ST4, HS6ST3, HSPA1A, HSPA1B, HSPA1L, HTR2C, HTRA3, IL10RA, IL17D, IL17RB, IL1RAPL2, ITGA4, ITIH5, JUN, KCNA5, KCNAB1, KCNC2, KCNIP4, KCNJ10, KCNK13, KCNK2, KCNQ1, KCNQ5, KIRREL3, KLF4, KLHL1, KLHL13, KY, LAMP5, LAYN, LEF1, LEKR1, LGALS3, LGI3, LGR5, LHFPL3, LHX2, LMO1, LMOD1, LONRF3, LPL, LRP2, MAB21L1, MAFB, MAL, MAPK4, MECOM, MEIS1, METRNL, MLPH, MMD2, MMP2, MSX1, MSX2, MT1A, MT1M, MT3, MYO5B, NAV2, NBPF11, NCCRP1, NDRG1, NELL1, NEUROG3, NFIA, NFIC, NFIX, NGF, NGFR, NKAIN2, NOTUM, NPNT, NPR1, NPR3, NR2E1, NR2F2, NR4A3, NRG1, NRGN, NRXN1, NTN1, NTNG2, OAF, OLFML2B, OLIG2, ONECUT1, OSR2, OTX1, PADI2, PARD3B, PAX6, PAX9, PCDH17, PCGF5, PDE8A, PDGFRA, PDZD2, PENK, PGM5, PGR, PHLDB1, PHYHIPL, PIP5K1B, PLLP, PLP1, PMP22, PODN, POLR3GL, POU3F2, POU3F4, POU4F1, PRKCH, PRKD1, PRKG1, PRR18, PRUNE2, PSD2, PTF1A, PTGDR, PTGER4, PTHLH, PTPRT, RAB33A, RAB40B, RAB6C, RAMP1, RARRES2, RASGEF1C, RBP7, RCSD1, RFX4, RGCC, RGS10, RGS20, RGS9, RIMBP3C, RNPEPL1, ROBO3, RPS6KA2, RUNX2, RXRG, RYR3, SAMD11, SCD5, SCIN, SEMA3B, SEMA6D, SFRP1, SFRP4, SFTPC, SHC4, SHISA6, SHOX2, SIX1, SIX3, SLC17A7, SLC1A2, SLC1A4, SLC22A3, SLC30A10, SLC35G1, SLC40A1, SLC6A1, SLC6A11, SLC9A2, SLCO3A1, SLFN11, SLIT2, SMOC2, SNCAIP, SNTB1, SORCS1, SORCS3, SOX17, SOX8, SOX9, SPOCK3, SPON1, SRD5A2, ST8SIA4, STC2, STK32B, STXBP6, SYT6, TAC1, TACSTD2, TAL1, TAP1, TBX2, TBX21, TBX3, TBX5, TBXAS1, TET2, TGFA, THBD, THBS2, TLE2, TLL1, TMEFF2, TMEM151A, TMEM163, TMEM255B, TMEM88, TNFRSF1B, TPPP3, TRADD, TRH, TRIM28, TRIM67, TSLP, TTLL7, TTLL9, TTPA, TTYH1, UCN, UNC5B, UNC5C, USH1G, VASH1, VAV3, VAX2, VSX1, WNT5B, WRAP73, WSCD1, XYLT1, ZACN, ZEB2, ZFHX3, ZFPM1, ZIC1, ZIC4, ZMYND15, ZNF503
Column: Table_5.XLSX-IN-PV_count_score-Symbol

Genes (177): ABCF1, ACOT11, ADGRV1, ALDOA, ANKRD12, APLP1, AQP4, ARHGAP5, ARHGEF10, ARHGEF4, BACH2, BAZ2B, BMPR1B, BPTF, BSG, CACNB2, CADM1, CALN1, CAMK2G, CAMK2N1, CCK, CDH20, CELF2, CEP85L, CFL1, CHN1, CIRBP, CKB, CLU, COL5A3, CREB5, CRYAB, CST3, CUX1, DAAM2, DDIT4, DGKG, DLC1, DNAJA4, DNAJB6, DNM3, DPP10, DTNA, ELL2, ELOVL5, EMX2, ERBB4, F3, FAT1, FAU, FIGN, FMNL2, FOS, FTL, FUS, FUT8, FYN, GABBR1, GABRB1, GFAP, GJA1, GNG7, GPBP1, GPC5, GPC6, GPM6A, GPM6B, GRID2, GRM3, H3-3B, HES1, HES5, HSPA1A, HSPA8, HSPB1, HSPH1, ID4, ITPR2, JARID2, KCND2, KCTD8, LCNL1, LGALS1, LHFPL6, LRP1B, LRRTM4, MBNL1, MFAP3L, MICALL2, MMD2, MSMO1, MT2A, NCAM2, NDRG2, NPAS3, NRF1, NRXN1, NSMF, NTM, NUMA1, P4HA1, PAMR1, PARD3, PCDH7, PCDH9, PDE8A, PDGFRB, PEAK1, PEBP1, PHIP, PLPP3, PLSCR4, PPP1R3C, PPP2R2B, PREX2, PRKG1, PSD2, PTGDS, PTPN13, PTPRD, PTPRG, PTPRJ, PWWP3A, QKI, RBMX, RGMA, RHOB, RORB, RPL29, RPL31, RPL32, RPS15, RPS17, RPS25, S100A1, SDC4, SEMA4D, SERPINH1, SLC1A2, SLC1A3, SLC4A4, SLC7A11, SNORC, SNRPD2, SON, SOX5, SOX9, SPAG9, SPARCL1, SPON1, SRP14, STMN1, SYT1, TENM2, TMEM144, TMEM94, TMSB10, TMSB4X, TOX, TPCN1, TPD52L2, TPT1, TRA2B, TTYH1, UBA52, UBB, WDR6, WWC1, ZBTB20, ZFP36L1, ZFP36L2, ZMAT1, ZNF331, ZNF644, ZNF98, ZSWIM6, ZZZ3
Column: Table_3.XLSX-AST-FB-Ensemble_id
Caption: model built based on RFE genes, we calculated the importance of each RFE gene (**Supplementary File 3**)  The calculated gene importance in each cell type-specific predictive models built based on RFE genes  Click here for additional data file

Genes (176): ABCF1, ACOT11, ADGRV1, ALDOA, ANKRD12, APLP1, AQP4, ARHGAP5, ARHGEF10, ARHGEF4, BACH2, BAZ2B, BMPR1B, BPTF, BSG, CACNB2, CADM1, CALN1, CAMK2G, CAMK2N1, CCK, CDH20, CELF2, CEP85L, CFL1, CHN1, CIRBP, CKB, CLU, COL5A3, CREB5, CRYAB, CST3, CUX1, DAAM2, DDIT4, DGKG, DLC1, DNAJA4, DNAJB6, DNM3, DPP10, DTNA, ELL2, ELOVL5, EMX2, ERBB4, F3, FAT1, FAU, FIGN, FMNL2, FOS, FTL, FUS, FUT8, FYN, GABBR1, GABRB1, GFAP, GJA1, GNG7, GPBP1, GPC5, GPC6, GPM6A, GPM6B, GRID2, GRM3, H3-3B, HES1, HES5, HSPA1A, HSPA8, HSPB1, HSPH1, ID4, ITPR2, JARID2, KCND2, KCTD8, LCNL1, LGALS1, LHFPL6, LRP1B, LRRTM4, MBNL1, MFAP3L, MICALL2, MMD2, MSMO1, MT2A, NCAM2, NDRG2, NPAS3, NRF1, NRXN1, NSMF, NTM, NUMA1, P4HA1, PAMR1, PARD3, PCDH7, PCDH9, PDE8A, PDGFRB, PEAK1, PEBP1, PHIP, PLPP3, PLSCR4, PPP1R3C, PPP2R2B, PREX2, PRKG1, PSD2, PTGDS, PTPN13, PTPRD, PTPRG, PTPRJ, QKI, RBMX, RGMA, RHOB, RORB, RPL29, RPL31, RPL32, RPS15, RPS17, RPS25, S100A1, SDC4, SEMA4D, SERPINH1, SLC1A2, SLC1A3, SLC4A4, SLC7A11, SNORC, SNRPD2, SON, SOX5, SOX9, SPAG9, SPARCL1, SPON1, SRP14, STMN1, SYT1, TENM2, TMEM144, TMEM94, TMSB10, TMSB4X, TOX, TPCN1, TPD52L2, TPT1, TRA2B, TTYH1, UBA52, UBB, WDR6, WWC1, ZBTB20, ZFP36L1, ZFP36L2, ZMAT1, ZNF331, ZNF644, ZNF98, ZSWIM6, ZZZ3
Column: Table_3.XLSX-AST-FB-Symbol

Paper: PMC7844401 (part 1 of 7)
